Paper: PMC7331607
Source: Rummagene, which extracts columns of genes from supplementary tables. Genes are given as human symbols even where the study used another organism, and not in the table's order.

Column: 41598_2020_Article_67730.nxml--Predicted_upstream_regulators_for_OA_chondrocytes
Caption: threshold of > 1% of cells expressing the gene, 8 growth factors (IGF1, HGF, ANGP**2**)  Potential upstream regulators for OA pathogenesis from synoviocytes in OA synovial cellsCytokinesTNFIL6IL1BIL1AEDN1OSMCXCL12IL15IL18C5CCL5TNFSF13BGrowth factorsIGF1HGFANGPT2PDGFBFGF10INHBBBDNF
Genes (19): FGF10, IL15, CXCL12, BDNF, IL18, OSM, PDGFB, TNFSF13B, CCL5, IL1A, IGF1, EDN1, ANGPT2, INHBB, IL1B, IL6, TNF, HGF, C5
